Paper: PMC13811060
Gene lists read by software from the paper's tables and supplementary files (Rummagene). Names were converted to human gene symbols, whatever the organism studied; row order is not kept.

Column: v1.xml-Table_3-Unnamed_0
Genes (11): MT-ND1, MT-ND4, MT-ND4L, MT-CO2, MT-CO3, MT-ND3, MT-CO1, MT-ATP6, MT-ND6, MT-ND2, MT-ND5
